Paper: PMC4730103 (part 1 of 2)
Gene lists read by software from the paper's tables and supplementary files (Rummagene). Names were converted to human gene symbols, whatever the organism studied; row order is not kept.

Column: SupplementaryTable2-GeneSets.XLSX-Gene_lists-Abnormal_myelination
Caption: sources are shown in and the genes comprising each list are in Supplementary Table **2**  Click here for additional data file
Genes (183): ABCA1, ACO2, ACOX1, ACY1, ADAR, ADGRG1, ADSL, AHDC1, AIMP1, ALDH3A2, APTX, ARHGEF10, ARNT2, ARSA, ASNS, ASPA, ASXL1, ATP7B, BAG3, BCAP31, BCS1L, BMP4, CLP1, COX10, COX15, COX6A1, COX7B, CSF1R, CTC1, CTDP1, D2HGDH, DARS1, DCAF8, DHFR, DHH, DNM2, DNMT1, EDNRB, EGR2, EIF2B1, EIF2B2, EIF2B3, EIF2B4, EIF2B5, ELOVL4, ELP1, ERCC3, ERCC6, ERCC8, FA2H, FBXL4, FGD4, FIG4, FOXG1, FOXRED1, GAA, GALC, GAN, GCDH, GDAP1, GFAP, GFM1, GJB1, GJC2, GLUL, GLYCTK, GNAO1, GNB4, HK1, HSD17B4, HSPB8, HSPD1, HTRA1, HYCC1, IDUA, IER3IP1, INF2, KCNJ10, KIF1B, L2HGDH, LITAF, LMNA, LMNB1, LRPPRC, MANBA, MAT1A, MCOLN1, MFN2, MMUT, MOCS1, MOCS2, MPV17, MPZ, MRPS22, MTMR2, MTTP, NADK2, NDRG1, NDUFA1, NDUFA10, NDUFA11, NDUFA12, NDUFA2, NDUFA9, NDUFAF1, NDUFAF2, NDUFAF3, NDUFAF4, NDUFAF5, NDUFAF6, NDUFB3, NDUFB9, NDUFS1, NDUFS2, NDUFS3, NDUFS4, NDUFS6, NDUFS7, NDUFS8, NDUFV1, NDUFV2, NEFL, NGLY1, NTRK1, NUBPL, PDYN, PEX1, PEX13, PEX19, PEX7, PHGDH, PIGA, PLEKHG5, PLP1, PMP22, POLR3A, POLR3B, PRKDC, PRPS1, PRX, PSAP, RAB7A, RARS1, RBM8A, RMND1, RNASEH2A, RNASET2, SACS, SAMHD1, SBF1, SBF2, SDHA, SEPSECS, SH3TC2, SHANK3, SLC12A6, SLC16A2, SLC25A1, SLC25A12, SLC25A22, SLC33A1, SLC35A2, SLC6A8, SNIP1, SOX10, SPG11, SPTAN1, SPTLC1, STAMBP, STXBP1, SUMF1, SURF1, TAF2, TBC1D24, TFG, TREM2, TRIM2, TUBB4A, TYROBP, UPB1, WNK1, ZC4H2, ZNF335

Column: SupplementaryTable2-GeneSets.XLSX-Gene_lists-Human_Post-synaptic_Density
Caption: sources are shown in and the genes comprising each list are in Supplementary Table **2**  Click here for additional data file
Genes (1422): AAK1, AARS1, AASDHPPT, ABCB8, ABCD1, ABCD3, ABCF3, ABHD16A, ABI1, ABI2, ABLIM1, ABLIM2, ABLIM3, ABR, ACAA1, ACACA, ACAT1, ACBD5, ACKR1, ACLY, ACO2, ACOT13, ACOT7, ACOT8, ACP1, ACSL3, ACSL4, ACSL6, ACTB, ACTN1, ACTN2, ACTN3, ACTN4, ACTR1A, ACTR1B, ACTR2, ACTR3, ACYP2, ADAM22, ADAM23, ADD1, ADD2, ADD3, ADGRB1, ADGRL1, ADGRL3, AFDN, AFG3L2, AGAP1, AGAP2, AGAP3, AGK, AGL, AGPAT5, AHCY, AHCYL1, AHNAK, AHSA1, AIFM3, AIP, AK1, AK3, AK5, AKAP12, AKR1A1, AKR1C1, AKR1C2, AKR7A2, ALDH16A1, ALDH1L1, ALDH2, ALDH3A2, ALDH4A1, ALDH5A1, ALDH6A1, ALDH7A1, ALDOA, ALDOC, AMER2, AMPD2, AMPH, ANK1, ANK2, ANK3, ANKFY1, ANKRD24, ANKS1B, ANXA1, ANXA11, ANXA2, ANXA5, ANXA6, ANXA7, AP1B1, AP1G1, AP1M1, AP1S1, AP2A1, AP2A2, AP2B1, AP2M1, AP2S1, AP3B1, AP3B2, AP3D1, AP3M2, AP3S1, AP3S2, APC, APOD, APOE, APOL2, APOOL, APPL1, APPL2, AQP1, AQP4, ARCN1, ARF1, ARF3, ARF5, ARFGAP2, ARFGEF2, ARHGAP1, ARHGAP21, ARHGAP23, ARHGAP26, ARHGAP35, ARHGDIA, ARHGEF2, ARHGEF7, ARPC2, ARPC3, ARPC4, ARRB1, ATAD1, ATAD3A, ATAT1, ATIC, ATL1, ATL2, ATP12A, ATP13A1, ATP1A1, ATP1A2, ATP1A3, ATP1A4, ATP1B1, ATP1B2, ATP2A1, ATP2A2, ATP2B1, ATP2B2, ATP2B3, ATP2B4, ATP4A, ATP5F1A, ATP5F1B, ATP5F1C, ATP5F1D, ATP5ME, ATP5MF, ATP5MG, ATP5MK, ATP5PB, ATP5PD, ATP5PO, ATP6V0A1, ATP6V0D1, ATP6V1A, ATP6V1B2, ATP6V1C1, ATP6V1D, ATP6V1E1, ATP6V1E2, ATP6V1G1, ATP6V1G2, ATP6V1H, ATP8A1, ATP8A2, ATXN10, AUH, B3GAT3, BAG3, BAG5, BAG6, BAIAP2, BASP1, BCAN, BCAS1, BCKDK, BCR, BEGAIN, BIN1, BLVRB, BRSK1, BSG, BSN, BTBD17, C1QBP, C1QC, C1orf198, C2CD4C, C2CD5, C2orf72, C3, CA1, CA2, CA4, CACNA2D1, CACNA2D2, CACNB1, CACNB3, CACNB4, CACYBP, CAD, CADPS, CALCOCO1, CALM2, CALM3, CAMK2A, CAMK2B, CAMK2D, CAMK2G, CAMKK1, CAMKK2, CAMKV, CAMSAP3, CAND1, CAND2, CAP1, CAP2, CAPG, CAPN1, CAPN5, CAPZA1, CAPZA2, CAPZB, CASK, CASKIN1, CBR1, CBR3, CC2D1A, CCDC124, CCDC127, CCDC22, CCDC93, CCNY, CCT2, CCT3, CCT4, CCT5, CCT6A, CCT6B, CCT7, CCT8, CD59, CD9, CDC42, CDC42BPA, CDC42BPB, CDC42EP4, CDH10, CDH13, CDH2, CDH4, CDK18, CDK5, CDK5RAP3, CDKL5, CEND1, CEP170B, CFL1, CFL2, CHCHD3, CHCHD6, CHL1, CHMP1A, CHMP4B, CISD1, CIT, CKAP4, CKAP5, CKB, CKMT1B, CLASP1, CLASP2, CLIP2, CLIP3, CLTA, CLTB, CLTC, CLU, CMC1, CMPK1, CNDP2, CNP, CNTN1, CNTN2, CNTNAP1, CNTNAP2, COASY, COG3, COPA, COPG1, COQ10B, CORO1A, CORO1B, CORO1C, CORO2A, CORO2B, COX4I1, COX5A, COX5B, COX6B1, COX6C, COX7A2L, COXFA4, CPNE5, CPNE6, CPT1A, CRACDL, CRAT, CRIP2, CRKL, CRMP1, CRTAC1, CRYAB, CRYM, CRYZ, CS, CSE1L, CSNK1D, CSNK1E, CSNK2A1, CSNK2A2, CSRP1, CST3, CTBP1, CTNNA1, CTNNA2, CTNNB1, CTNND1, CTNND2, CYB5R1, CYBRD1, CYCS, CYFIP1, CYFIP2, CYLD, CYRIA, CYRIB, CYTH2, CYTH3, DAAM1, DAAM2, DAB2IP, DAD1, DARS1, DBN1, DBNL, DBT, DCAKD, DCLK1, DCLK2, DCTN1, DCTN2, DCTN3, DCTN4, DCX, DDAH1, DDOST, DDRGK1, DDX1, DDX17, DDX3X, DDX6, DECR1, DECR2, DES, DGKB, DGLUCY, DHX30, DIP2B, DIRAS2, DLAT, DLD, DLG1, DLG2, DLG3, DLG4, DLGAP1, DLGAP2, DLGAP3, DLGAP4, DLST, DMTN, DMWD, DMXL2, DNAJA1, DNAJA2, DNAJA3, DNAJB1, DNAJB2, DNAJB4, DNAJB6, DNAJC11, DNAJC13, DNAJC19, DNAJC6, DNM1, DNM1L, DNM2, DNM3, DOCK1, DOCK10, DOCK2, DOCK3, DOCK4, DOCK5, DOCK9, DPM1, DPP6, DPYSL2, DPYSL3, DPYSL4, DSP, DST, DSTN, DTNA, DUSP3, DYNC1H1, DYNC1I1, DYNC1I2, DYNC1LI1, DYNC1LI2, DYNLL1, DYNLL2, DYNLRB1, DYNLRB2, ECI2, EDARADD, EEA1, EEF1A1, EEF1A2, EEF1D, EEF1G, EEF2, EFHD2, EFR3A, EFR3B, EHD1, EHD3, EHD4, EIF2AK2, EIF2S1, EIF3C, EIF4A2, EIF4G1, ELFN2, ELMO2, EMC1, EMC2, EMC4, ENO1, ENO2, ENO3, ENPP6, EPB41, EPB41L1, EPB41L2, EPB41L3, EPB42, EPHA4, EPPK1, EPRS1, EPS15L1, EPX, ERBIN, ERC1, ERC2, ERLIN1, ERLIN2, ESYT1, ESYT2, ETFB, EVL, EXOC1, EXOC2, EXOC3, EXOC4, EXOC5, EXOC6, EXOC6B, EXOC7, EXOC8, EZR, FAAH, FABP3, FABP7, FAM107A, FAM171A1, FAM241B, FAM81A, FARP1, FARSA, FARSB, FASN, FBXO2, FBXO41, FDPS, FGB, FGF2, FGG, FH, FIS1, FKBP15, FKBP1B, FKBP4, FKBP8, FLII, FLNA, FLOT1, FLOT2, FMN2, FMNL1, FMNL2, FMNL3, FN3K, FRYL, FSCN1, FSD1, FTH1, FXR2, FYN, G6PD, GABARAPL2, GABBR1, GABBR2, GABRA1, GABRA4, GAK, GAP43, GAPDH, GAPVD1, GAS7, GDAP1, GDAP1L1, GDI1, GDI2, GFAP, GGA3, GIPC1, GIT1, GJA1, GK, GLG1, GLIPR2, GLOD4, GLS, GLUD1, GLUL, GNA11, GNA13, GNA14, GNAI1, GNAI2, GNAI3, GNAO1, GNAQ, GNAS, GNAZ, GNB1, GNB2, GNB4, GNB5, GNG12, GNG2, GNG3, GNG7, GNL1, GNPAT, GOLGA7B, GOLGB1, GOT1, GOT2, GPC1, GPD2, GPHN, GPI, GPR158, GPRC5B, GPRIN1, GPSM1, GPX1, GPX4, GRHPR, GRIA1, GRIA2, GRIA3, GRIA4, GRIN1, GRIN2A, GRIN2B, GRIN2D, GRK2, GRM2, GRM5, GSK3B, GSN, GSTK1, GSTM2, GSTM3, GSTO1, GSTP1, GUK1, HACD3, HADH, HADHA, HADHB, HAPLN1, HAPLN2, HARS2, HCK, HDLBP, HECW1, HECW2, HGS, HIBCH, HIGD1A, HIP1, HIP1R, HK1, HMOX2, HNRNPA1, HNRNPK, HNRNPM, HOMER1, HOMER2, HOOK3, HPCA, HSD17B12, HSD17B4, HSDL1, HSDL2, HSP90AA1, HSP90AB1, HSP90B1, HSPA12A, HSPA1A, HSPA1B, HSPA1L, HSPA2, HSPA4, HSPA4L, HSPA5, HSPA6, HSPA8, HSPA9, HSPB1, HSPB8, HSPD1, HSPH1, HTT, IARS1, ICAM5, IDH2, IDH3A, IGSF21, IGSF8, IMMT, IMPA1, INA, INF2, IPO5, IPO7, IQGAP1, IQSEC1, IQSEC2, IQSEC3, IRGQ, ITSN1, ITSN2, JUP, KALRN, KANK2, KARS1, KBTBD11, KCNAB2, KCNQ2, KCTD12, KCTD16, KCTD8, KGD4, KIAA0408, KIAA0513, KIAA1217, KIAA1549, KIAA1549L, KIF1A, KIF20B, KIF21A, KIF2A, KIF2B, KIF2C, KIF3A, KIF5A, KIF5B, KIF5C, KLC1, KLC2, KPNA1, KPNB1, KRAS, KTN1, L1CAM, LAMTOR1, LANCL1, LANCL2, LAP3, LASP1, LCP1, LDHA, LDHB, LETM1, LGALS8, LGI1, LIMA1, LIMCH1, LIN7A, LIN7B, LIN7C, LINGO1, LIPE, LLGL1, LMNB2, LMO7, LMTK2, LMTK3, LONP1, LRP1, LRPPRC, LRRC40, LRRC47, LRRC57, LRRC59, LRRC7, LRRC73, LRRC8A, LRSAM1, LSAMP, LY6H, LYN, LYNX1, MACF1, MACROD1, MADD, MAG, MAGI2, MAOA, MAOB, MAP1A, MAP1B, MAP1LC3A, MAP2, MAP2K1, MAP2K2, MAP4, MAP6, MAP6D1, MAP7D1, MAPK1, MAPK3, MAPK8IP3, MAPRE1, MAPRE2, MAPRE3, MAPT, MARCKSL1, MARK1, MARK2, MBP, MCCC2, MDH1, MDH2, MFF, MFN2, MINK1, MOG, MPO, MPP1, MPP2, MPP7, MPRIP, MRAS, MSN, MT-CO2, MTARC2, MTCH1, MTCH2, MTDH, MTHFD1, MTHFD1L, MTX1, MVP, MYCBP2, MYH10, MYH11, MYH14, MYH9, MYL6, MYL6B, MYO18A, MYO1B, MYO1C, MYO1D, MYO1E, MYO1F, MYO5A, MYO6, NAP1L4, NAPA, NAPB, NAPG, NCALD, NCAM1, NCAM2, NCAN, NCDN, NCKAP1, NCKAP1L, NCKIPSD, NDRG1, NDRG2, NDUFA10, NDUFA12, NDUFA13, NDUFA2, NDUFA5, NDUFA7, NDUFA9, NDUFB10, NDUFB4, NDUFB6, NDUFB7, NDUFB8, NDUFB9, NDUFS1, NDUFS2, NDUFS3, NDUFS6, NDUFS7, NDUFV1, NDUFV2, NEBL, NEFH, NEFL, NEFM, NEGR1, NEO1, NFASC, NHERF2, NINJ2, NIPSNAP1, NIPSNAP2, NLGN2, NME1, NME3, NNT, NOMO1, NPEPPS, NPM1, NPTN, NPTX1, NRAS, NRCAM, NRN1, NRXN1, NRXN3, NSF, NSFL1C, NT5C1B, NT5E, NUDCD2, NUMBL, OGDH, OGDHL, OGT, OLA1, OLFM1, OMG, OPA1, OPCML, OXCT1, OXR1, PABPC1, PABPC4, PACS1, PACSIN1, PACSIN2, PADI2, PAICS, PAK1, PALM, PALM2AKAP2, PARK7, PARP1, PBXIP1, PC, PCBP1, PCBP2, PCCA, PCDH1, PCLO, PCMT1, PDCD6IP, PDE1A, PDE2A, PDE8A, PDHA1, PDHB, PDHX, PDIA3, PDIA6, PDK3, PDPK1, PDXK, PDXP, PEA15, PEBP1, PEX11B, PFKL, PFKM, PFKP, PFN1, PGAM1, PGAM5, PGD, PGK1, PGM2L1, PHACTR1, PHB1, PHB2, PHGDH, PHLDB1, PHYHIP, PI4KA, PIN1, PIP4K2A, PIP4K2B, PIP5K1C, PITPNA, PKM, PKN1, PKP4, PLCB1, PLCB4, PLCD1, PLCD3, PLCG1, PLD3, PLEC, PLEKHA1, PLEKHA5, PLEKHA6, PLGRKT, PLLP, PLP1, PLPBP, PLPP3, PLXNA1, PLXNA2, PLXNA3, PLXNA4, PMVK, PNKD, PNPLA6, POR, PPFIA1, PPFIA2, PPFIA3, PPFIA4, PPIA, PPIB, PPID, PPIL1, PPP1CA, PPP1CB, PPP1CC, PPP1R12A, PPP1R21, PPP1R7, PPP1R9A, PPP1R9B, PPP2R1A, PPP2R5D, PPP3CA, PPP3CB, PRAF2, PRDX1, PRDX2, PRDX5, PRDX6, PREX1, PRKACB, PRKAR1A, PRKAR2A, PRKAR2B, PRKCA, PRKCB, PRKCE, PRKCG, PRKDC, PRKRA, PRMT5, PRODH, PRPH, PRPS1, PRR7, PRRT1, PSD, PSD3, PSMB6, PSMC1, PSMD11, PSMD14, PSMD2, PTK2, PTK2B, PTPN11, PTPN23, PTPRD, PTPRF, PTPRS, PTPRZ1, PURA, PURB, PYCR3, PYGB, PYGM, QDPR, RAB10, RAB11B, RAB11FIP5, RAB13, RAB14, RAB15, RAB18, RAB1A, RAB1B, RAB21, RAB35, RAB3A, RAB3C, RAB3GAP1, RAB3GAP2, RAB4B, RAB5A, RAB5B, RAB5C, RAB6A, RAB6B, RAB7A, RAB8B, RAC1, RALA, RALGAPA1, RANGAP1, RAP1A, RAP1GAP, RAP1GDS1, RAP2C, RAPGEF2, RAPGEF4, RAPH1, RARS1, RASAL1, RASAL2, RASGRF2, RBX1, RDX, REEP5, RELCH, REPS2, RFTN1, RGS7, RHOA, RHOB, RHOG, RHOT1, RHOT2, RIC8A, RIMBP2, RIMS1, RIN1, RMDN3, ROCK1, ROCK2, ROGDI, RPH3A, RPL10A, RPL12, RPL13, RPL13A, RPL14, RPL18A, RPL23A, RPL24, RPL3, RPL30, RPL35, RPL36, RPL38, RPL4, RPL6, RPL7, RPL7A, RPL8, RPL9, RPLP0, RPN1, RPN2, RPS11, RPS13, RPS14, RPS15A, RPS16, RPS17, RPS18, RPS19, RPS25, RPS27, RPS3, RPS3A, RPS5, RPS8, RRBP1, RTCB, RTN1, RTN3, RTN4, RTN4RL2, RUFY3, RYR2, SACM1L, SACS, SAMM50, SAR1A, SBF1, SBF2, SCAI, SCCPDH, SCD5, SCFD1, SCIN, SCRIB, SCRN1, SDCBP, SEC13, SEC14L2, SEC22B, SEC23A, SEC24C, SEC31A, SESTD1, SFN, SFXN1, SFXN3, SFXN5, SGCD, SGIP1, SGSM1, SH3GL1, SH3GL2, SH3GL3, SH3GLB2, SH3PXD2A, SHANK1, SHANK2, SHANK3, SHMT2, SHTN1, SIPA1L1, SIRPA, SIRT2, SKIC2, SKIC3, SLC12A2, SLC12A5, SLC17A7, SLC1A2, SLC1A3, SLC25A1, SLC25A11, SLC25A12, SLC25A13, SLC25A18, SLC25A22, SLC25A3, SLC25A31, SLC25A4, SLC25A46, SLC25A5, SLC25A6, SLC27A1, SLC27A4, SLC2A1, SLC3A2, SLC4A1, SLC4A4, SLC8A2, SLIRP, SLK, SNAP25, SNAP91, SND1, SNPH, SNTA1, SNTB1, SNTB2, SNX1, SNX12, SNX2, SNX27, SNX3, SNX4, SNX5, SNX6, SNX9, SORBS1, SORBS2, SPECC1, SPIRE1, SPTAN1, SPTB, SPTBN1, SPTBN2, SPTBN4, SRC, SRGAP3, SRI, SRPK2, SRPRA, SRPRB, SSBP1, STAT1, STIP1, STK32C, STK38L, STK39, STOM, STOML2, STRAP, STRN4, STUB1, STUM, STX12, STX1A, STX1B, STX4, STX7, STXBP1, STXBP3, STXBP5, SUCLA2, SUCLG1, SV2A, SYN1, SYN2, SYN3, SYNCRIP, SYNE1, SYNGAP1, SYNGR3, SYNJ1, SYNM, SYNPO, SYP, SYT1, SYT5, SYT7, TACC1, TAGLN2, TAGLN3, TALDO1, TAOK1, TAOK2, TARS3, TBC1D17, TBC1D24, TBCB, TBCD, TBK1, TCP1, TCP11L1, TFAM, THEM6, TIMM50, TJP1, TJP2, TKT, TLN1, TLN2, TMEM126A, TMEM245, TMEM256, TMOD1, TMOD2, TNC, TNPO1, TNR, TOLLIP, TOM1L2, TOMM20, TOMM34, TOMM40L, TOMM70, TPI1, TPM1, TPM3, TPM4, TPP1, TPPP, TRAP1, TRAPPC3, TRAPPC9, TRIM2, TRIM3, TRIO, TSC2, TSC22D4, TSG101, TTC7B, TUBA1A, TUBA1B, TUBA4A, TUBB2A, TUBB2B, TUBB3, TUBB4B, TUFM, TWF1, TXNL1, UBA1, UBC, UBE2M, UBE2N, UBE2V2, UBE3C, UBE4A, UBL4A, UBR4, UBXN6, UCHL1, UFL1, UGP2, UNC13A, UPF1, UQCRB, UQCRC1, UQCRC2, UQCRFS1, USO1, USP14, USP15, USP5, USP9X, VAC14, VAMP2, VAMP3, VAPA, VAPB, VARS1, VAT1, VCAN, VCL, VCP, VCPIP1, VDAC1, VDAC2, VDAC3, VGF, VIM, VPS11, VPS16, VPS18, VPS29, VPS33A, VPS35, VPS39, VPS45, VPS4A, VPS52, VPS53, VPS8, VSNL1, VTA1, WASF1, WASF2, WASF3, WASHC4, WASHC5, WASL, WDR1, WDR37, WDR47, WDR48, WDR7, WDR91, WFS1, WIPF2, WNK1, XPO1, XPO7, YARS1, YES1, YWHAB, YWHAE, YWHAG, YWHAH, YWHAQ, YWHAZ

Column: SupplementaryTable2-GeneSets.XLSX-Gene_lists-Alzheimer_s
Caption: sources are shown in and the genes comprising each list are in Supplementary Table **2**  Click here for additional data file
Genes (21): ABCA7, APOE, BIN1, CASS4, CD2AP, CD33, CELF1, CLU, CR1, FERMT2, HLA-DRB5, INPP5D, MEF2C, MS4A4E, MS4A6A, NME8, PICALM, PTK2B, SLC24A4, SORL1, ZCWPW1

Column: SupplementaryTable2-GeneSets.XLSX-Gene_lists-Anxiety_Disorder
Caption: sources are shown in and the genes comprising each list are in Supplementary Table **2**  Click here for additional data file
Genes (103): ADCY8, ADORA2A, ANP32E, APAF1, ARPP21, ATP2B1, BTG2, CALM1, CAMK2D, CCKBR, CDKN1A, CHCHD2, CNP, CORO1A, CRIM1, CSF2RB, CSF3R, CTNNB1, CYBA, DBP, DGKG, DNAJB1, DRD1, DRD2, DYNLL2, DYRK1A, EGR1, EGR2, ENC1, FCMR, FOS, FOXP2, GABBR1, GNAS, GRN, GSK3B, GUCY1A1, HOMER1, HPCAL1, HSP90AA1, HSPA13, HSPA1B, HSPA4, HSPA8, IGF2, IL1B, IL2RG, KCNF1, KCNIP2, KCNMA1, KCTD12, KLK1, LBR, LEFTY1, LHX9, LPL, LY6E, MCL1, MDH1, MEF2C, MNDA, NELL2, NR4A2, NUCKS1, NUDT21, PAFAH1B1, PCNA, PDCD6, PDE10A, PENK, PIP4K2C, PNISR, PPBP, PRDX1, PRKG2, PTGDS, PTPRD, QKI, RASD2, RBBP4, RGS2, RGS4, RORB, RPL14, RPL3, RPL30, RPS27, RPS3, S100A10, SERPINI1, SGK1, SNCA, SNX17, SPINK8, SPP1, STMN1, SYNGR1, TAC1, TIPARP, TRHR, TXNIP, VGLL3, ZFP36L2

Column: SupplementaryTable2-GeneSets.XLSX-Gene_lists-Autism
Caption: sources are shown in and the genes comprising each list are in Supplementary Table **2**  Click here for additional data file
Genes (65): ACHE, ADNP, AKAP9, ANK2, APH1A, ARID1B, ASH1L, BCL11A, CAPN12, CHD2, CHD8, CTTNBP2, CUL3, DIP2A, DNMT3A, DSCAM, DYRK1A, ERBIN, ETFB, FOXP1, GABRB3, GIGYF1, GRIN2B, ILF2, INTS6, IRF2BPL, KAT2B, KATNAL2, KDM5B, KDM6B, KMT2C, KMT2E, KMT5B, MBD5, MFRP, MIB1, MYT1L, NAA15, NCKAP1, NINL, NLGN3, NRXN1, OR52M1, P2RX5, PHF2, POGZ, PTEN, PTK7, RANBP17, SCN2A, SETD5, SHANK2, SHANK3, SLC6A1, SPAST, SYNGAP1, TBR1, TCF7L2, TNRC6B, TRIO, TRIP12, USP45, WAC, WDFY3, ZNF559

Column: SupplementaryTable2-GeneSets.XLSX-Gene_lists-Intellectual_Disability
Caption: sources are shown in and the genes comprising each list are in Supplementary Table **2**  Click here for additional data file
Genes (742): AAAS, AASS, ABCA13, ABCC8, ABCC9, ABCD3, ABHD5, ACAT1, ACO1, ACO2, ACOX1, ACSL4, ACTB, ACTG1, ACVR1, ADAMTS10, ADAT3, ADGRG1, ADNP, ADSL, AFF2, AGA, AHCY, AHDC1, AHI1, AIFM1, AKT1, AKT3, ALDH18A1, ALDH3A2, ALDH4A1, ALDH5A1, ALDH7A1, ALDOA, ALDOB, ALG13, ALOX12B, ALX1, ALX3, ALX4, AMER1, AMT, ANK3, ANKRD11, ANO10, AP1S1, AP1S2, AP3B1, AP4B1, AP4E1, AP4M1, AP4S1, AQP2, ARFGEF2, ARG1, ARHGAP31, ARHGEF6, ARHGEF9, ARID1A, ARID1B, ARL6, ARMC9, ARSA, ARX, ASAH1, ASH1L, ASL, ASNS, ASPM, ASS1, ASXL1, ATIC, ATL1, ATP1A2, ATP2A2, ATP5F1E, ATP6AP2, ATP6V0A2, ATP7A, ATP7B, ATP8A2, ATR, ATRX, AVPR2, B3GLCT, B4GALNT1, BBS1, BBS2, BBS4, BBS7, BBS9, BCAP31, BCKDHA, BCKDHB, BCKDK, BCOR, BCS1L, BIN1, BLM, BRAF, BRWD3, BSCL2, BSND, BUB1B, C15orf40, C2CD3, CA2, CA8, CACNG2, CAMK2G, CAMTA1, CANT1, CASK, CBS, CC2D1A, CC2D2A, CCBE1, CCDC15, CCDC88C, CCNT1, CDH15, CDK5RAP2, CDK6, CDKL5, CEP135, CEP290, CEP41, CEP57, CEP83, CERT1, CFAP61, CHD2, CHD7, CHKB, CHMP1A, CHRNA4, CHST14, CKAP2L, CLCNKA, CLCNKB, CLIC2, CLN3, CLN5, CLN8, CLRN3, CNGA3, CNTNAP2, COA5, COA8, COG5, COG6, COG8, COL4A1, COLEC11, COQ2, COX10, COX14, COX15, COX20, COX6B1, CPAP, CPS1, CRADD, CRBN, CREBBP, CRLF1, CRPPA, CSPP1, CTCF, CTDP1, CTNNB1, CTSA, CTSD, CUL4B, CWF19L1, CYB5R3, CYP24A1, CYP27A1, D2HGDH, DAG1, DARS1, DBT, DCAF17, DCHS1, DCX, DDHD2, DDX11, DDX59, DEAF1, DEPDC5, DHCR7, DHTKD1, DIP2B, DKC1, DLAT, DLG3, DMD, DMPK, DMXL2, DNA2, DNAJC19, DNAJC6, DNMT3B, DOCK8, DPAGT1, DPYD, DPYS, DUOXA2, DYNC1H1, DYRK1A, EBP, EEF1A2, EFS, EGF, EHMT1, ELOVL4, EP300, EPB41L1, ERCC2, ERCC3, ERCC4, ERCC6, ERCC8, ERLIN2, ERMP1, ESCO2, ETHE1, EVC, EVC2, EYA1, EZH2, FA2H, FANCA, FANCC, FANCD2, FANCE, FAR1, FASTKD2, FAT4, FBN1, FBXO31, FGD1, FGF14, FGFR1, FGFR2, FGFR3, FH, FHDC1, FKRP, FKTN, FLNA, FLNB, FLVCR1, FMR1, FOLR1, FOXG1, FOXP1, FOXRED1, FRAS1, FREM2, FTCD, FTSJ1, FUCA1, GABRA1, GAD1, GALE, GALT, GAMT, GAN, GATA1, GATAD2B, GATM, GCH1, GCK, GCSH, GDI1, GJA1, GK, GLB1, GLDC, GLI3, GLUD1, GLYCTK, GMPPA, GMPPB, GNAQ, GNAS, GNPAT, GNPTAB, GNPTG, GNS, GPI, GPR84, GPSM2, GRIA3, GRIK2, GRIN1, GRIN2A, GRIN2B, GRIP1, GRM1, GSS, GTF2H5, GUCY2D, GUSB, HADH, HADHA, HCCS, HCFC1, HCN1, HDAC4, HDAC6, HDAC8, HEPACAM, HERC2, HGSNAT, HMGB3, HPD, HPRT1, HRAS, HSD17B10, HSPD1, HSPG2, HUWE1, HYCC1, IDS, IDUA, IFIH1, IFT172, IFT27, IGBP1, IGF1, IGSF3, IKBKG, IL1RAPL1, INPP5E, IQSEC2, ITGA7, IYD, JAG1, KANK1, KANSL1, KAT6B, KCNA3, KCNC3, KCNH1, KCNJ1, KCNJ10, KCNK9, KCNQ2, KCNT1, KCTD7, KDM5C, KIF11, KIF1A, KIF4A, KIF5C, KIF7, KIFBP, KIRREL3, KMT2A, KMT2D, KNL1, KPTN, KRAS, KRT32, KYNU, L1CAM, L2HGDH, LAMA2, LAMP2, LARGE1, LARP7, LBR, LHX3, LINS1, LMNA, LRP1, LRP2, LRP5, LYST, MAGEL2, MAN1B1, MAN2B1, MANBA, MAOA, MASP1, MAT1A, MBD5, MBTPS2, MCCC1, MCOLN1, MCPH1, MECP2, MED12, MED23, MEF2C, MEP1B, METTL23, MFAP3, MGAT2, MGME1, MGP, MIB1, MID2, MKKS, MKS1, MLC1, MMACHC, MMADHC, MOCS1, MPDZ, MPLKIP, MTF1, MTR, MTRR, MYCN, MYH2, MYH3, MYO5A, MYT1L, NAA10, NAGA, NAGLU, NBN, NDE1, NDP, NDST1, NDUFA10, NDUFA12, NDUFA2, NDUFA9, NDUFAF2, NDUFAF6, NDUFS3, NDUFS4, NDUFS7, NDUFS8, NEK1, NEK5, NEU1, NEXMIF, NF1, NFIX, NGF, NHP2, NHS, NIN, NIPBL, NKX2-5, NLGN4X, NOP10, NPC1, NPC2, NR2F1, NRAS, NRXN1, NSD1, NSDHL, NSUN2, NT5C2, NTRK1, NTRK3, NUP62, OCLN, OCRL, OFD1, OPHN1, ORC1, OSBPL9, OTC, PAFAH1B1, PAH, PAK3, PAX1, PAX2, PAX3, PAX6, PC, PCNT, PDE4D, PDHA1, PDHX, PDP1, PDSS1, PET100, PEX1, PEX11B, PEX12, PEX5, PEX7, PGAP1, PGAP2, PGAP3, PGK1, PGM3, PHACTR1, PHF6, PHF8, PHGDH, PHIP, PIEZO2, PIGL, PIGO, PIGR, PIGV, PIGW, PIK3CA, PIK3R2, PLA2G4B, PLA2G6, PLP1, PNKP, PNP, POLA1, POLR3B, POMGNT1, POMT1, POMT2, PORCN, POU1F1, PPP2R5D, PPT1, PQBP1, PRKAR1A, PRODH, PROX2, PRPS1, PRSS12, PSMA7, PSMB8, PTCH1, PTCH2, PTDSS1, PTEN, PTPN11, PTS, PUS1, PYCR1, QDPR, RAB18, RAB23, RAB39B, RAB3GAP1, RAB3GAP2, RAD50, RAI1, RAPGEF1, RARB, RB1, RBBP8, RBL2, RBM28, RECQL4, RIT1, ROGDI, ROR2, RPE65, RPGRIP1L, RPS19, RPS6KA3, RRM2B, RTTN, RUBCN, SACS, SALL1, SAR1B, SATB2, SBDS, SC5D, SCN11A, SCN2A, SCN8A, SDCCAG8, SDHA, SEMA3E, SEPSECS, SERAC1, SETBP1, SETD5, SFXN4, SGSH, SHANK3, SHH, SHOC2, SHROOM4, SIL1, SIX3, SKI, SLC12A1, SLC12A6, SLC16A2, SLC17A5, SLC1A1, SLC25A15, SLC26A4, SLC2A1, SLC2A10, SLC35A3, SLC35C1, SLC36A2, SLC46A1, SLC4A4, SLC5A5, SLC6A19, SLC6A20, SLC6A8, SLC9A6, SLITRK6, SMAD4, SMARCA2, SMARCA4, SMARCB1, SMC1A, SMC3, SMOC1, SMPD1, SMS, SNAP29, SOBP, SOX10, SOX3, SPART, SPAST, SPG11, SPR, SPTAN1, SRD5A3, SRPX2, ST3GAL3, STAC3, STIL, STRA6, STT3A, STT3B, STXBP1, SUCLA2, SUCLG1, SUFU, SUMF1, SURF1, SYNGAP1, SYP, TAC3, TACO1, TAF2, TANC2, TAT, TBC1D20, TBC1D24, TBC1D7, TBCE, TBX1, TCF4, TCN2, TCOF1, TCTN3, TECR, TFAP2A, TFAP2B, TG, TGFBR1, TGFBR2, THOC6, TK2, TMCO1, TMEM216, TMEM237, TMEM240, TMEM67, TMLHE, TNPO2, TP63, TRAPPC9, TREX1, TRH, TRIO, TRMT10A, TSC1, TSC2, TSHB, TSHR, TSPAN7, TTC8, TTI2, TUBA1A, TUBA8, TUBB2B, TUBB3, TUBB4A, TUBGCP6, TUSC3, TWIST1, UBB, UBE2A, UBE3A, UBE3B, UBR1, UPB1, UPF3B, UQCRQ, UROC1, USP8, USP9X, UTP14C, VLDLR, VPS13B, VPS53, VRK1, WAC, WASHC4, WDR45, WDR62, WDR73, WDR81, WFS1, WNT5A, WWOX, XPA, XPNPEP3, XYLT1, YAP1, ZBTB16, ZBTB18, ZBTB20, ZBTB24, ZC4H2, ZDHHC15, ZDHHC9, ZEB2, ZFYVE16, ZFYVE26, ZIC2, ZMYM6, ZMYND11, ZNF292, ZNF540, ZNF592, ZNF711, ZNF81, ZNF831, ZSWIM6
